Paper: PMC12853377
Gene lists read by software from the paper's tables and supplementary files (Rummagene). Names were converted to human gene symbols, whatever the organism studied; row order is not kept.

Column: fphar-16-1711074.nxml-TABLE_1-TRP_subtype
Genes (10): TRPA1, TRPC1, TRPC3, TRPM7, TRPM8, TRPV1, TRPV2, TRPV4, TRPV5, TRPV6

Column: fphar-16-1711074.nxml-TABLE_2-TRP_subtype
Genes (5): TRPA1, TRPC5, TRPM3, TRPV1, TRPV4
